Source: Rummagene, which extracts columns of genes from supplementary tables. Genes are given as human symbols even where the study used another organism, and not in the table's order.

Genes (10): CA1, TFRC, HBD, GYPA, HBB, HBA2, HBG1, SMIM1, GATA1, HBA1
Column: 13073_2023_1272_MOESM1_ESM.xlsx-Table_S4-Table_S4_Gene_list_used_for_cell_annotations

Genes (13): AQP1, ECSCR, FKBP1A, ACKR1, TM4SF1, EMP1, EMCN, RAMP3, EGFL7, RAMP2, VWF, PLVAP, RNASE1
Column: 13073_2023_1272_MOESM1_ESM.xlsx-Table_S4-Unnamed_1

Genes (10): MT1M, RGS5, ACTA2, FRZB, PPP1R14A, MYH11, PHLDA1, MYLK, MT1A, COXFA4L2
Column: 13073_2023_1272_MOESM1_ESM.xlsx-Table_S4-Unnamed_2

Genes (8): IGF1, COL1A2, LUM, PTN, FBLN1, CXCL12, APOD, DCN
Column: 13073_2023_1272_MOESM1_ESM.xlsx-Table_S4-Unnamed_3

Genes (12): RAB11FIP1, PTCRA, IL3RA, SOX4, TSPAN13, IRF4, LILRA4, PPP1R14B, IRF7, CXCR3, PDC, RUBCN
Column: 13073_2023_1272_MOESM1_ESM.xlsx-Table_S4-Unnamed_4

Genes (7): CD79B, MS4A1, BTG1, BANK1, IGLL5, CD79A, VPREB3
Column: 13073_2023_1272_MOESM1_ESM.xlsx-Table_S4-Unnamed_5

Genes (10): SDF2L1, MYDGF, SSR3, DNAJB9, SPCS2, MANF, TMEM258, XBP1, SEC11C, PRDX4
Column: 13073_2023_1272_MOESM1_ESM.xlsx-Table_S4-Unnamed_6

Genes (6): CSF1R, C1QA, C1QB, MS4A4A, C1QC, GPR34
Column: 13073_2023_1272_MOESM1_ESM.xlsx-Table_S4-Unnamed_7

Genes (10): S100A8, TKT, CSTA, THBS1, FCN1, S100A9, EREG, LYZ, TSPO, VCAN
Column: 13073_2023_1272_MOESM1_ESM.xlsx-Table_S4-Unnamed_8

Genes (6): PKIB, CLEC10A, PPA1, CD1C, INSIG1, COXFA4L3
Column: 13073_2023_1272_MOESM1_ESM.xlsx-Table_S4-Unnamed_9

Genes (6): PRF1, NKG7, KLRB1, FGFBP2, KLRD1, GNLY
Column: 13073_2023_1272_MOESM1_ESM.xlsx-Table_S4-Unnamed_10

Genes (5): CD8B, CD8A, GZMH, GZMA, PTPRC
Column: 13073_2023_1272_MOESM1_ESM.xlsx-Table_S4-Unnamed_11

Genes (5): CD4, CD3E, SELL, CCR7, CD3D
Column: 13073_2023_1272_MOESM1_ESM.xlsx-Table_S4-Unnamed_12

Genes (9): IL2, RORC, IL17A, RORA, CCL20, TNF, CD4, CCR6, IL17F
Column: 13073_2023_1272_MOESM1_ESM.xlsx-Table_S4-Unnamed_13

Genes (7): CTLA4, TNFRSF18, TNFRSF4, TIGIT, SOD1, FOXP3, RTKN2
Column: 13073_2023_1272_MOESM1_ESM.xlsx-Table_S4-Unnamed_14

Genes (6): KRT8, NNMT, VEGFA, CA9, PDK4, KRT18
Column: 13073_2023_1272_MOESM1_ESM.xlsx-Table_S4-Unnamed_15

Genes (7): STMN1, CD34, IGLL1, PRSS57, SPINK2, SOX4, SSBP2
Column: 13073_2023_1272_MOESM1_ESM.xlsx-Table_S4-Unnamed_16

Genes (10): XCL1, EOMES, FCGR3A, FGFBP2, KLRC1, TBX21, PRF1, CD44, XCL2, COTL1
Column: 13073_2023_1272_MOESM1_ESM.xlsx-Table_S4-Unnamed_17

Genes (14): NNMT, CALD1, IBSP, DCN, COL1A2, SPP1, EBF1, BGLAP, BGN, PDGFRA, COL3A1, MGP, PCOLCE, LUM
Column: 13073_2023_1272_MOESM1_ESM.xlsx-Table_S4-Unnamed_19

Genes (6): CTSK, MMP9, TCIRG1, SPP1, IBSP, ACP5
Column: 13073_2023_1272_MOESM1_ESM.xlsx-Table_S4-Unnamed_20

Genes (5): NGFR, VCAM1, LEPR, CXCL12, PDGFRB
Column: 13073_2023_1272_MOESM1_ESM.xlsx-Table_S4-Unnamed_21

Genes (8): CALD1, RGS5, COXFA4L2, LHFPL6, COL18A1, CAV1, ACTA2, MCAM
Column: 13073_2023_1272_MOESM1_ESM.xlsx-Table_S4-Unnamed_22

Genes (114): MMP19, TIGIT, NR4A2, FN1, EOMES, CCL4, LEF1, HAVCR2, CD244, TAGLN, MMP9, FBN1, CTLA4, SNAP47, FASLG, CD163, CD200R1, ERG, CDH2, BGN, S100A4, TNC, VEGFA, ENOPH1, VEGFC, LAYN, PARK7, CCL24, CCL17, HTRA1, IL10, MKI67, COL6A2, COL1A1, VEGFB, TOX, PCOLCE, DCN, COL3A1, NR4A3, TWIST1, SNAI2, TGFB3, IRF4, CDH11, VEGFD, MYL9, IL4R, BTLA, ENTPD1, COPZ2, CXCL13, ECM1, LYVE1, SPARC, CTSB, BATF, ITGAM, VHL, PDCD1, CCL18, PRDM1, PDGFRB, COL1A2, CTSD, TGFBR1, CSF1R, CCL20, PHLDA1, POSTN, FOXP1, INHBA, TBX21, MYO1E, PRRX1, CD44, SPOCK1, ACTG2, MYH11, MARCO, CD38, ACTA2, TGFB1, HIF1A, SERPINH1, MYO7A, FAP, TGFB2, IGFBP4, FSTL1, TNFAIP6, GREM1, CLEC7A, THY1, EGF, TNFSF8, COL5A2, SDC1, TNFSF12, BMP1, CAMK2N1, NR4A1, LAG3, WARS1, MMP1, CREM, MMP2, CCL13, ANXA5, CCL22, MMP14, VIM, MCM7, EMP3
Column: 13073_2023_1272_MOESM1_ESM.xlsx-Table_S5-Table_S5_signature_gene_list

Genes (128): SEMA7A, TNFSF10, CCL5, COL8A1, FASLG, CD160, COL5A2, CD52, CXCL13, COL10A1, JAG1, TNFSF4, TGFB1, COL11A1, COL14A1, ICAM3, CD58, IL18, BMP2, COL5A1, CD6, TNFSF12, COL5A3, SPN, AREG, VEGFA, COL6A3, IL1RN, TNF, HBEGF, HLA-F, HLA-E, IL16, ICOSLG, LTB, DLL1, VEGFB, CCL18, IFNG, IL1B, ICAM2, CCL4, THBS1, CD40LG, COL15A1, CXCL12, IL15, EFNB1, TNFSF11, OMD, CXCL5, PDGFB, MMP2, DSC2, WNT5A, EREG, ANXA1, CCL3L1, COL12A1, XCL1, FLT3LG, CCL3L3, CXCL1, EFNA1, SEMA4A, TYROBP, CSF1, EFNA5, CD86, C3, ANGPT1, CXCL16, IGFBP4, CXCL2, FN1, COL18A1, LGALS9, BST2, TGFB3, TNFSF8, PDGFA, IGF1, NGF, SEMA3F, VWF, PGF, COL3A1, CXCL8, CCL2, ICAM4, IL10, ENTPD1, CCL20, COL1A2, CCL3, IGF2, APP, CCN2, CSPG4, VCAM1, DLL4, FBN1, THY1, COL16A1, CD72, CD99, XCL2, EBI3, COL6A2, PLA2G2A, COL6A1, FGF7, COL4A1, SPP1, CD70, OSM, ANGPT2, CXCL10, INHBA, COL4A2, JAM2, TNFSF13B, JAG2, PODXL, LAMC1, TNC, CD200, COL1A1
Column: 13073_2023_1272_MOESM1_ESM.xlsx-Table_S6-Unnamed_2

Genes (155): EPHA4, TNFRSF10B, CXCR6, FGFR1, ITGB7, ADRB2, CD40, EPHA3, IL27RA, EPHA2, CD47, IL18RAP, SDC4, CTLA4, ITGB1, EGFR, ADORA3, KCNJ15, DSG2, KIDINS220, PDGFRB, CD74, EPHB1, HAVCR2, KLRC1, NRP1, ICOS, ITGA2, PILRA, ACKR1, TNFRSF12A, KLRD1, IL2RB, ITGB4, NRP2, ITGA11, ITGB8, PLXNC1, SELL, PDGFRA, IL1RAP, BEX3, KLRK1, ITGAX, TEK, CD109, TNFRSF1B, TNFRSF14, TNFRSF8, FLT3, CXCR4, ITGA10, KLRC2, TNFRSF4, FPR2, SIRPA, OSMR, NOTCH1, SORT1, IL2RG, ENG, IL6ST, TGFBR1, IL18R1, CD9, ACVR1, TNFRSF13B, KDR, ITGA8, CAV1, ITGB2, LILRA4, LTBR, CCR5, SDC2, IGF2R, CD200R1, ALCAM, TNFRSF10D, SEMA4D, ITGAM, ITGA3, TRAF2, LRP1, NOTCH3, ITGA9, IL1R2, SIGLEC1, ITGA1, ITGB5, CD46, MAGED1, CCR1, GPC1, ITGA4, SIGLEC10, CD2, FAS, PLXND1, TRAF3, SDC1, TGFBR2, IL10RB, ITGA6, NOTCH2, NGFR, EPHB2, CXCR3, BMPR2, ITGAV, CCR8, IGF1R, ITGA7, IFNGR2, CCR2, TNFRSF1A, IFNGR1, CSF1R, CCR10, CD44, TGFBR3, SIRPG, ACVRL1, DPP4, KIR3DL2, LRP6, ITGA5, INSR, NOTCH4, XCR1, TNFRSF11A, TNFRSF25, LILRB2, IL10RA, ICAM1, ITGA2B, TNFRSF17, CD27, FZD3, LILRB1, S1PR1, SDC3, IL15RA, LIFR, IL2RA, CD28, FZD1, CD82, CCR6, CD79A, IL1R1, FLT1, KLRC3, GPER1, ITGAL
Column: 13073_2023_1272_MOESM1_ESM.xlsx-Table_S6-Unnamed_3

Genes (11): CD4, FCGR1A, LAG3, PDCD1, CD68, CCR8, PTPRC, FOXP3, TREM2, SPP1, CD8A
Column: 13073_2023_1272_MOESM1_ESM.xlsx-Table_S8-Unnamed_1

Genes (9): MKI67, NCAM1, CMC1, NCR1, IL17A, XCL1, XCL2, NKG7, TOP2A
Column: 13073_2023_1272_MOESM2_ESM.pdf-5-GFBP2

Genes (9): CCL2, OSM, CCL4, CCL18, SPP1, CXCL5, TNFSF12, CXCL1, TNFSF13B
Column: 13073_2023_1272_MOESM2_ESM.pdf-6-Unnamed_5

Genes (10): ITGA4, CCR4, ITGB1, TNFRSF13B, IL10RA, TNFRSF25, CCR8, CCR5, IL6ST, IL10RB
Column: 13073_2023_1272_MOESM2_ESM.pdf-6-Unnamed_6

Genes (13): CCL23, CXCL10, CCL8, CXCL9, VEGFA, CXCL2, CXCL5, CCL17, VEGFB, CCL28, CXCL1, PDGFB, PDGFC
Column: 13073_2023_1272_MOESM2_ESM.pdf-40-num

Genes (24): LIFR, NRP2, IGF1R, EGFR, IL18R1, NRP1, CCR1, SIRPA, ACKR4, KDR, DPP4, S1PR1, GPC1, CCR10, PDGFRA, PDGFRB, ITGB1, ITGA9, FLT4, ACKR1, IL6ST, ITGA6, INSR, ITGAV
Column: 13073_2023_1272_MOESM2_ESM.pdf-40-OSMR

Paper: PMC10823713
